Paper: PMC7417603
Source: Rummagene, which extracts columns of genes from supplementary tables. Genes are given as human symbols even where the study used another organism, and not in the table's order.

Column: fcell-08-00710.nxml--Molecular_diagnosis
Genes (11): CREBBP, SRCAP, EZH2, NSD1, CHD7, EP300, EHMT1, KMT2A, ARID1B, KMT2D, RAI1
